Source: Rummagene, which extracts columns of genes from supplementary tables. Genes are given as human symbols even where the study used another organism, and not in the table's order.

Genes (736): ATP6V0C, SSBP1, CNOT9, IARS2, KRT12, GCDH, MRPS30, EPPK1, FH, CDK2, CAPNS1, RIOX1, ECM1, CAST, NOXA1, NDUFC2, ERMP1, MAN2A1, TRIR, SUCLG1, GGA1, GOPC, SSBP4, ABCF2, PYCR2, LGALS7, APOO, LIMK2, LMNB1, PPP1CC, CMC2, GNAI3, PPP1R7, SARNP, SEC23A, TSTD1, MAT2A, BOP1, L2HGDH, GJA1, COPS7B, GLRX5, COQ5, SEPSECS, OTUB2, ZDHHC20, NDUFV2, STK24, PALLD, VSIG10L, PPIF, XRN2, HM13, SEL1L, SVIL, RPS27L, GNPDA2, ARMCX3, MYO5B, CNN2, NDUFB7, YKT6, MCRIP1, NDUFA2, UBAP2L, SACK1G, SPIN1, CORO1A, RPTN, HTATIP2, HTT, AAMDC, PTGES, LRG1, PDHX, NXN, LAMA3, PPP1R13L, HMGCS2, CTSC, FAM3C, MMP14, IFI30, COX7A2, ENDOU, FHIT, CST3, EPN1, SLMAP, NFU1, CSN1S1, DUSP14, KRT80, PCCB, VDAC2, DNAJB11, CHP1, ATP1A1, PAM16, TRPM4, ZMPSTE24, FASTKD4, PDCD4, ARL8B, YARS2, TEX264, SERPINF2, SERINC5, SDC2, KRT7, AP1M2, YWHAH, MRPS28, MTA2, B3GNT3, MRPL18, NPR3, ENDOG, ADSS1, LTBP2, ITGA7, YWHAG, F3, GNG12, NUDCD2, FASN, NTPCR, SERPINH1, ACADS, MRPL28, TMEM62, ATP5F1B, ASNS, TM9SF3, HSPH1, PRSS36, PDXDC1, CISD3, MPC2, BAIAP2, MRPL42, EHMT1, LMF1, RBX1, HSD17B7, EMC7, ATP5ME, LSP1, AHNAK, PRKAR2B, LGMN, SEC24D, TXN2, CLN5, CHCHD4, ACP6, TOMM40, NOB1, POLR2A, DMAC2, ALCAM, SLIRP, ATAD3A, MRPL47, ALDH18A1, P3H4, ALDH9A1, TLN2, KRT10, MCEE, TAGLN2, REEP4, BSG, SLC14A1, RCN1, SQOR, AP3S1, KPNA6, GCLC, RELL1, RAB19, TUFT1, BAK1, EGFR, MRC2, MRPS34, UACA, LAMTOR2, IMMT, SHMT2, MACROD1, PLVAP, CLEC11A, PAOX, RMDN1, CTSB, ATAD1, EPRS1, PA2G4, GUSB, IDH3G, FYCO1, CERCAM, SNX18, ATG4B, PON1, HPX, ANXA3, STRIP1, PTPRC, RCN3, MRPS2, AASDHPPT, CTSA, MYBBP1A, HYOU1, SUOX, CPT1A, ITGA6, SDF2, CLCA2, MTPAP, CP, SLC35B2, MTX2, SLC25A10, ABCD3, RNPEP, MECP2, SACK1B, LOX, TRIM25, FLAD1, TPM3, MRPS7, IL36A, RRAS2, ACOX1, JCHAIN, USP10, MRPL32, EIF2A, PDK1, NT5C, TGM1, CD14, RBBP6, PMPCA, RAB25, AMDHD2, GAK, STAMBP, PCDH1, MRPL11, GPT, PKP4, TMEM214, CLYBL, LYPD2, SMAP1, SLC26A3, CLPX, MEA1, SPCS2, NAXD, REPS1, NUDC, DHDH, SDF2L1, MAOA, C1R, GRPEL1, HNRNPA3, CFL1, CCDC51, HSPA9, ZFR, IDH3B, IGF2BP2, STX5, MAIP1, RAC2, CKM, GCLM, UGT1A9, OXSM, BGN, RBM47, SYNJ2BP, ACTN2, DTYMK, PRCP, DDX18, PSMG3, ACTBL2, SF3B3, TSNAX, S100A14, AHSG, GABARAP, NT5C3A, ISOC2, SDHD, DAP3, PUS1, DYNLL2, POMP, BDH1, SDHB, NDUFA6, MRPS14, IVL, NFKB1, MRPL20, PFDN4, PPP2R5A, RBBP5, ARG1, IGBP1, DHX36, LCP1, ZC3HAV1, C1QTNF7, TIMMDC1, DECR1, ATP5MG, TRNT1, CNOT1, TAF15, BABAM1, HOPX, DUSP3, PCCA, TMEM256, MRPS10, PHB1, SLC16A1, FMO5, SAFB2, GDI1, EMC4, L3HYPDH, MT-ND2, KLK10, MRPS18B, ACAA2, NT5DC2, VMA21, CAPNS2, ATE1, ATP5PF, ATP5F1E, MPO, FAM234A, HSP90AB1, ETFA, PSPH, ARPC1B, RHOT1, KRT24, ATP5MF, CKB, UGT1A1, ACSL1, SPTAN1, FKBP2, EMC8, NHERF4, AIFM1, GGH, DAPL1, MTAP, ETFB, COL5A1, GFM1, IFIH1, RBFOX2, GSR, CD34, ATP5PO, LAD1, HADHB, COMMD10, SLC12A4, SNRPE, GATD3, MRPL49, GLUL, LACTB, SCPEP1, ALDH4A1, MBNL1, FGG, NCOR2, ACSF3, PGAM5, LGALS3, FKBP10, GOT2, COASY, SELENBP1, LRPPRC, ATP1B3, YES1, PLD3, MRPL3, ATP5F1A, SEC63, TIMM44, PDZK1, GYG2, DUOXA2, MFAP5, GFPT1, MCU, DLD, UMPS, AK2, TMED7, A2ML1, EMP1, G3BP1, PABPC4, SERPINB12, SSC5D, MMGT1, TOMM22, AGPAT2, SET, ENPP3, SLC25A13, GRWD1, AKR1D1, HPGD, GAA, SAMHD1, S100A2, MRPL50, MRPS26, BCKDHA, BZW1, STAT3, ITGB7, MARK2, DBNL, UBE2V2, TIPRL, TIMM50, FGA, NUCB2, KGD4, LASP1, HMGCS1, A2M, CAPN1, DDX5, LGALSL, DNM1, MUC15, DNAJC5, C1QB, TMCO1, TUFM, RANBP10, UGDH, PADI1, DNAJC7, HDHD5, CHI3L1, TRABD, UGT1A4, NDUFA12, KLHL41, QSOX2, CNFN, GSTA1, ZDHHC13, CPT2, RER1, RRP12, MRPL57, SLC2A1, GMPPA, TRAP1, GNAQ, TST, HSDL2, CA12, HSD17B13, KRT18, ERLIN1, NUP153, CC2D2B, CRISP3, LGALS3BP, ZPR1, CCNT1, PEG10, IAH1, CLIC4, AIFM2, MRPL4, MRPL9, RGN, PPIL1, DNAJA3, GARS1, IDH3A, RBBP9, DDX24, SRPRA, ABHD11, OAT, MVP, PSMB8, RAD23A, CUL1, MRPS16, KRT6A, MRPL21, ETF1, DTD1, PPL, ATP6AP2, MRPS6, PNP, ABHD12, RETSAT, KRT36, HNMT, SCIN, ACYP2, MUC21, SLC9A3, TIMM21, NT5E, PPIA, MRPL45, SNX6, SPINK5, ADK, EPCAM, PPIC, MRPL10, PROM2, ATXN10, ATP5PD, RAB3GAP1, MRPS31, DCPH1, LZTFL1, KRT17, EPB41L1, MRPL27, GSTP1, MDH2, PTMS, KRT8, NEBL, PDK3, CSN2, UBE2F, HDLBP, HPRT1, TMX2, GRN, PTCD3, LARS2, RPIA, MAN2B1, SCEL, OCIAD2, PAPLN, MRPS21, COX5A, EVPL, AMBP, MARCKSL1, PPM1F, SPAG7, DSG2, HACD3, ATP5PB, CS, ESYT1, NUP107, ASRGL1, SCCPDH, SLC25A22, MTCH2, OXA1L, ETHE1, MT-ND3, MYO18A, CLUH, PTGR2, PRSS22, OS9, G6PD, GALNT1, TMEM70, FAM50A, CCDC22, FHL2, AQP5, VSIG8, EPB41, WARS2, HP1BP3, ECH1, GANAB, GLS, CCDC6, MAB21L4, FKBP7, FPGT, IWS1, MRPL44, GFER, NDUFB5, ADD3, AFG3L2, SMYD5, GOLGA4, HSPA14, ECSIT, GALNT2, COPZ2, MGLL, GAB2, DCLK1, PAX9, ATP6V0A1, PIGU, CTSD, GATAD2A, HGH1, PSMD10, POLDIP2, MPZL2, NDUFB9, HSD17B4, CMAS, NDUFA9, RRS1, NDUFV3, ACADVL, VWA5A, MRPL30, SPTLC2, ACSF2, GHITM, IL36RN, CAMK1, RFC5, CRP, IKBIP, PPP3CA, SLAIN2, GNS, LGALS4, CRYBG1, GIT1, KCTD12, EML4, MT-CO2, DSC2, CHCHD1, B4GALNT3, NHLRC2, MRPL46, SAR1B, RPP40, MRPL38, CSDE1, SLC44A2, HDGF, PTGES2, COA7, TRADD, WDR11, SLC25A12, COX5B, SERPINA1, DHRS9, UGP2, CFD, COX11, UPP1, ALAS1, KRT4, PDCD11, THBS4, SYNE1, ARHGAP27, ARL3, SERPINF1, SUPT16H, ECHS1, IL36B, SWAP70, GPAA1, PNPT1, CIRBP, LDAH, PPP2R5C, ABCB7, ZNF598, PSMB6, ERP44, HRG, MTIF3, NDUFS3, MRPS15, PPFIBP2, NDUFB10, HEXB, MVD, DDAH2, QKI, ARHGEF1, CA1, PLA2G4E, NUCB1, THEM6, KRT74, SERPINB13, PHYH, TM9SF4, ATP5F1C, LRRC59, HMOX2, GCNT3, SCAMP4, P3H3, TECR
Column: Table1.XLSX-Table_S1-Unnamed_1
Caption: Click here for additional data file

Genes (302): ILKAP, PBX1, CMBL, SRSF7, PIGT, LGALS1, CCNT1, CRYBG2, P3H4, CA1, TUBGCP3, COQ9, RMDN1, MRPS10, RETSAT, WWC2, SRRM2, PCCB, OSBPL10, DSC2, NAALAD2, ARL2, PRKDC, FHIP1A, SLC16A1, GSTK1, CTBP2, DCTPP1, AGPAT1, VSNL1, ALG5, TRAPPC12, PRRC2C, PPHLN1, CD34, TPM3, TRIR, SSBP1, INTS9, DTX2, EMILIN3, FCSK, NCK2, ZDHHC5, PAXX, PHF2, PITPNA, PRCC, SYTL1, MAPK12, MELTF, STAG2, TMEM263, PTGR2, UTP4, ACTL6A, UBR5, NUP107, ASMTL, B3GLCT, MEPCE, TNS3, PRKAR2B, SGPL1, ARG1, FAF2, CARMIL1, MGLL, NBAS, CNFN, NUDT19, IGF2BP2, AGT, DYSF, LSP1, MAZ, LAP3, GLG1, MCM7, RPL36A, SARNP, TJP1, BTF3L4, DDI2, MAP1S, H2AC21, ASRGL1, HNRNPLL, CIRBP, LPGAT1, ACOT7, YWHAQ, CAPNS2, THSD4, HDAC2, FAM50A, EXOSC5, NUDT14, UBE3C, COMMD9, SKIC3, RBM39, EGFR, NT5DC2, HNRNPA0, CNN2, TMEM201, DNAAF10, SLC4A1, TMPO, WASHC5, CCDC134, TSC22D1, CDC42EP1, MFAP5, DAPL1, TAF5, SART1, EFR3A, UFM1, HSPA12B, APPL2, PUM3, QTRT2, UBE2E3, PALM2AKAP2, XAF1, TRIP6, CSTF3, H6PD, PON3, MMP2, CTCF, LEO1, GSTA1, NFKB2, ANP32A, SSU72, HMGCS2, NDRG2, CNOT9, TANC1, ARID1A, CPD, HDHD2, HTT, WARS2, PFAS, HSD17B13, ANKRD28, APPL1, TXLNA, PLOD3, CPNE1, ANK2, SRRM1, LIPF, GPX7, ACP6, NUP155, SLC12A6, CTU2, ABCC3, GNPNAT1, PMVK, DECR1, HNMT, PPIC, LSM2, MBNL2, FNDC1, RECK, EPHB3, GOLGA2, POFUT1, HNRNPDL, MTA1, PLRG1, BAZ1B, RBX1, RBM3, BCLAF1, CHD3, NUTF2, CLN5, SCEL, PTPN12, SRSF11, EML3, QTRT1, TST, PPP1CC, NAXD, LSS, ADNP, ACAD9, GPC4, IDH1, GANAB, CCNY, BSG, CFL1, DAAM1, LGALS7, HERC4, PSAT1, AIP, SLMAP, PHLDB3, RHOT1, CRIPT, RIGI, PKN2, PAPSS2, SEMA4C, COL5A1, VPS33A, SEPSECS, IRF2BP2, SRI, TCF12, TIAL1, EHMT1, RPTN, GSK3B, CLDN7, TMEM79, METTL26, LIMS2, AKR1B1, CRTAP, MRI1, CGGBP1, SUPT16H, COL7A1, KRT36, ZNF512, SBSPON, NASP, COPZ2, WWP2, ZNF22, PUM2, GTF2F2, LARP7, SPINT1, SCARB2, AKAP17A, XYLB, TXNDC11, SF3B2, PITX1, CNN3, LALBA, PTK7, PDGFRB, CTR9, GOLIM4, EFL1, UCHL1, RAB2B, MBNL1, RNPS1, KRT4, RBBP6, ENPP3, GOPC, UBE4B, REPIN1, TDRD3, AOX1, CBR3, SEC24D, SUGP2, HGH1, TCHH, PSPC1, CPSF7, CDH5, LLGL2, PI4KA, SPART, IGFBP6, FRYL, NAGA, VRK1, WRNIP1, WBP11, SP3, TUBG2, GOLGA5, PLEKHA1, AKT2, CPSF6, FTH1, BMP2K, PDCD4, RABGAP1, TINAGL1, DAAM2, ANKS1A, NEK9
Column: Table1.XLSX-Table_S2-Unnamed_1
Caption: Click here for additional data file

Genes (146): NUP54, DCAF7, NUDT19, RDH13, GJB2, DPP9, PPIF, TMTC3, TMBIM1, PKP2, SMIM20, GYG1, HMGCL, DIS3, PRPF38B, NMD3, DHPS, CREBBP, SRPX, COQ7, THOC6, MARCKS, NECTIN4, VSNL1, CA12, PPP4C, SET, TPRG1, HPRT1, SLC26A3, ATPAF2, XAF1, DTYMK, UFSP2, EMILIN1, GRHPR, ACYP1, B2M, AMT, RALGAPB, UBE2G1, HERC4, AFP, IKBKB, TPD52L2, PDCD5, SULT1C2, PAFAH2, CC2D1B, SDC2, GGCT, NDUFB1, ACOT7, UBE3A, AACS, PHGDH, COBLL1, TSC22D4, MRPS10, CA4, CAV1, RABGAP1, YY1, BCAT2, TDP1, FMO5, MCM4, CDK7, RBBP9, RAD50, SAMD8, POLR1B, LGALS1, ACP6, NDUFV3, PHLDB3, PSAT1, COXFA4, ARPP19, EIF1AX, IMPDH2, PAPSS2, VRK1, EFR3A, YBX1, ARMCX3, PALM2AKAP2, THRAP3, LIPF, NUP85, CNOT9, COQ8A, PTPN2, ARHGAP5, PPM1G, POFUT2, STARD5, GSDME, POSTN, SMCHD1, GPAA1, HBB, PTMS, OSBPL1A, PPP2CA, SRSF11, GLIPR2, CNN2, SEC24D, HPGD, IL36G, NSUN2, UBE2Z, SAFB2, PPIL3, GLG1, MAOA, AHNAK2, GNS, POLR2I, ANXA10, ATP6V1B1, RCOR3, PEA15, CPT2, RRAGA, DSC2, GTF2H3, SEPSECS, NEK6, ALDH1L2, XPC, HMOX1, SERPINB13, BSDC1, KLC1, ANK3, SURF4, RPTN, AAMP, WDR5, KLK13, SERINC5, TRIP6, ASAH1, VPS29
Column: Table1.XLSX-Table_S3-Unnamed_1
Caption: Click here for additional data file

Genes (83): AACS, RAB32, POFUT2, UBE2V2, IKBIP, TMEM40, DTYMK, UBE4A, UFSP2, LMCD1, DKC1, DSP, MYBBP1A, SPINT2, GSS, VWA5A, GART, ANP32E, NT5DC2, CBS, PALM2AKAP2, SRSF11, HSPA12A, TMCO1, CHMP5, RDH13, AGPS, AS3MT, DLK1, RCOR3, MIEN1, SLC12A4, SDF4, CTNNBIP1, CCDC6, MAZ, CNOT12, PTMS, CRTAP, STXBP3, CHCHD5, ACYP1, U2AF1, SERPINB1, CD81, CAP2, FKBP7, SELENOM, SCYL2, SNRPE, SURF4, U2AF2, AZU1, UTP15, LMOD1, RCN1, TRIP6, NHLRC2, A2ML1, TRAPPC11, EMILIN1, PDE6D, HSPA14, SPTAN1, HERC4, HDAC2, TMEM205, TXNL4A, RBFOX2, YTHDC1, LCN2, CEBPZ, TGFB1I1, PLOD1, GREM1, AHCYL2, MPP1, DNAJC21, MRPS21, BSDC1, DERL2, TEX10, PYGM
Column: Table1.XLSX-Table_S4-Unnamed_1
Caption: Click here for additional data file

Paper: PMC9641056
